Paper: PMC12246767 (part 4 of 4)
Gene lists read by software from the paper's tables and supplementary files (Rummagene). Names were converted to human gene symbols, whatever the organism studied; row order is not kept.

Column: PMIC-25-e13977-s007.xlsx-Proteins_only_in_left_cochlea-Unnamed_1
Genes (37): NCLN PTPN6 ITGAM CAVIN1 VPS45 CARS2 COPS3 FBN2 FYN RNF123 TM9SF4 P4HA2 DYNLRB1 CLUH SELENOI TRIM2 CIAPIN1 CA8 FADD STK38 BAG5 NUTF2 PI16 SSR4 KLHL41 LRRC47 FBXO44 PCYT2 ECPAS EGFR EHD2 ABR PAK2 IPO11 ABCD3 SCFD2 DOCK1

Column: PMIC-25-e13977-s007.xlsx-Proteins_only_in_right_cochlea-Unnamed_1
Genes (78): ARHGAP22 DRP2 DYNC1LI1 PRKAG1 TMEM245 TSFM COMMD2 NDUFA7 ANXA11 MSI2 CASQ2 PLOD3 NUCLEOLIN FUS ETHE1 GPX7 RPL35 FGA RAB6A COLEC12 CADM1 NDUFB6 RAB1B FAM3C POFUT2 REXO2 DDX21 KCNAB2 NUP205 SKIC8 EMC2 SEL1L TSPO TMED4 ACTA1 TOMM40 NPL RAB18 ZMPSTE24 SDCBP TXLNA UFL1 MSH2 CTNNA3 STT3B GALE PTK7 ATAD1 SCAMP3 TIPRL FDXR MATN4 CYB5R1 PLAA NHEJ1 NEDD8 IGFALS PTPN23 CHID1 APOH COL6A5 SUMO2 SLC39A7 COL5A1 KDSR TAX1BP3 DDX19B TRAPPC10 SNCG TNNI2 ITGA7 UBR4 GABARAPL2 GMPR CHMP6 LPGAT1 NDUFAF4 ADPGK

Column: PMIC-25-e13977-s007.xlsx-32_Differentially_expressed_pr-List_of_32_differentially_expressed_proteins_between_left_and_right_ears_in_three_biological_replicate_guinea_pigs
Genes (32): STK38 FYN SLC25A22 SCAMP3 ITGA7 CADM1 SNTA1 TXNRD1 RAB1B TRAPPC10 TM9SF4 NHEJ1 RAB18 DOCK1 ABCD3 COLEC12 LRRC47 DYNLRB1 PSMB7 RHOA POFUT2 TRIM2 P4HA2 CHMP6 NCLN NPL GALE NELFCD SSR4 COPS3 PTPN6 PAK2
